Paper: PMC11416245
Source: Rummagene, which extracts columns of genes from supplementary tables. Genes are given as human symbols even where the study used another organism, and not in the table's order.

Column: mmc1.pdf-5-cell_1_vs_2
Genes (14): ADGRF1, ATP10A, CCR9, COL1A1, COL4A3, EIF3B, LRRTM4, LUZP2, MUC5AC, PARP4, PCDHB11, RRBP1, SERPINA7, SLC25A5

Column: mmc1.pdf-5-cell_1_vs_2_1
Genes (16): ACAN, ADPRHL1, AKAP9, ASPN, CCNYL1, CDV3, CEP131, FGF19, GDPD3, HEXD, HLA-B, KIR3DL1, LAIR1, LMAN2, MSRB3, MUC17

Column: mmc1.pdf-5-cell_2_vs_3
Genes (20): ABCC12, AGAP9, CABIN1, CSPG4, DNAH10, EMD, F5, GOLGA6L2, HCN2, KIR2DL4, KLRC2, KRTAP4-7, LARGE2, MUC4, MXRA5, NGEF, OR2L8, PNPLA6, PROB1, PRSS1

Column: mmc1.pdf-5-cell_3_vs_1
Genes (18): ACSL6, ANKRD36C, AOAH, ARHGAP25, ATP6V1B2, CHAF1A, DNAH14, ENOSF1, FCGBP, FLG2, FOXD4L1, HCN1, KIR2DL4, KLHDC3, LOC102724971, MUC3A, NAIF1, PKN3

Column: mmc2.xlsx-nonSync-Unnamed_4; mmc2.xlsx-nonSync-Unnamed_13
Genes (2059): A2M, AAAS, AADACL3, AAK1, AARS1, ABCA1, ABCA4, ABCA6, ABCB1, ABCC2, ABCC3, ABCG1, ABCG2, ABHD10, ABHD15, ABL1, ABL2, ABR, ABTB3, ACACA, ACAD9, ACAN, ACAP1, ACBD5, ACO2, ACOX2, ACP5, ACSL5, ACTB, ACTN1, ACTN2, ACTN3, ACVR1B, ADAM10, ADAM11, ADAM12, ADAM21, ADAM29, ADAMTS12, ADAMTS14, ADAMTS17, ADAMTS20, ADAMTS3, ADAMTS7, ADAMTS9, ADARB1, ADCY1, ADCY4, ADCY9, ADD2, ADGRA2, ADGRE2, ADGRF5, ADGRG1, ADGRL1, ADGRV1, ADH6, ADRB1, AFAP1, AFAP1L1, AFDN, AFF1, AGBL3, AGL, AGO2, AGXT2, AHRR, AIFM3, AIMP1, AK9, AKAP10, AKAP12, AKAP8, AKAP8L, AKAP9, AKIP1, AKR1A1, AKR1C1, AKR7A3, ALDH1L1, ALDH5A1, ALKBH2, ALMS1, ALOX15B, ALS2, AMBRA1, AMD1, AMDHD2, AMER3, AMOTL1, ANAPC11, ANGPTL4, ANGPTL5, ANK3, ANKDD1A, ANKEF1, ANKFY1, ANKK1, ANKMY1, ANKRD11, ANKRD17, ANKRD30A, ANKRD30B, ANKRD31, ANKRD34B, ANKRD35, ANKRD36, ANKRD37, ANKRD44, ANKRD9, ANKS1A, ANO2, ANO4, ANO5, ANPEP, ANTXR2, ANXA9, AOC2, AOC3, AP1S1, AP3B2, AP3M1, AP5Z1, APBA2, APC, APC2, APEH, APLF, APLP2, APOB, APOD, APP, AQR, ARGFX, ARHGAP10, ARHGAP11A, ARHGAP32, ARHGAP39, ARHGEF1, ARHGEF11, ARHGEF19, ARHGEF33, ARHGEF9, ARID2, ARL5B, ARL6IP4, ARMC3, ARMC9, ARMCX3, ARMH4, ARPC1B, ARR3, ARSA, ARSG, AS3MT, ASAH2, ASB10, ASPG, ASTL, ATAD1, ATAD3A, ATE1, ATF7IP, ATG10, ATG14, ATG2B, ATG7, ATG9A, ATM, ATP10A, ATP10B, ATP11A, ATP12A, ATP13A4, ATP1A3, ATP1A4, ATP1B4, ATP2B2, ATP4B, ATP5F1D, ATP6V0A2, ATP6V0B, ATP8B2, ATP8B3, AUTS2, AVEN, AVPR1A, AXIN1, B3GALT1, B4GALNT4, BACE2, BAIAP2L1, BAX, BAZ2A, BBOF1, BBOX1, BBS4, BBS7, BCAS4, BCKDHA, BCL2L11, BCL6B, BCORL1, BCS1L, BDH2, BDNF, BECN1, BEST2, BICC1, BIRC6, BLM, BLNK, BLTP1, BLTP2, BLTP3B, BMPR2, BNC2, BORA, BPNT2, BRAP, BRD10, BRD2, BSN, BTAF1, BTBD7, BTBD8, BTG2, BUD31, BYSL, BZW2, C11orf65, C12orf42, C14orf39, C16orf89, C16orf96, C1QTNF2, C1orf167, C20orf202, C2CD4B, C2CD5, C2orf66, C3orf49, C4BPB, C5orf22, C6orf163, C8A, C8orf33, C9orf50, CABCOCO1, CABP5, CACNA1C, CACNA1D, CACNA1E, CACNA2D3, CACNB1, CACNB4, CACTIN, CALB1, CALD1, CALN1, CALR, CAMTA2, CAPN1, CAPN13, CAPN15, CAPZA1, CARD11, CARMIL1, CARMIL2, CARNMT1, CASP1, CASP10, CASQ2, CASR, CATSPER1, CATSPERZ, CAVIN2, CBL, CBLB, CC2D2B, CCAR2, CCDC102B, CCDC146, CCDC157, CCDC170, CCDC171, CCDC175, CCDC178, CCDC180, CCDC197, CCDC33, CCDC61, CCDC81, CCDC88A, CCHCR1, CCNB1, CCNT2, CCNY, CCR3, CCT2, CD200R1L, CD6, CDC42BPB, CDC6, CDC7, CDCA7, CDH10, CDH6, CDH8, CDHR4, CDIP1, CDK20, CDK2AP2, CDK5RAP2, CDK7, CDKAL1, CDKL2, CDON, CDT1, CEACAM8, CELSR2, CELSR3, CEMIP2, CEP164, CEP290, CEP295, CEP41, CEP55, CEP57L1, CEP63, CEP72, CEP85, CERKL, CFAP300, CFAP52, CFAP57, CFAP65, CFAP74, CFAP92, CFB, CFD, CFH, CFTR, CHD1, CHD2, CHD3, CHD4, CHERP, CHIA, CHL1, CHODL, CHRM1, CHRNA6, CHRNG, CHURC1-FNTB, CIITA, CILK1, CIROP, CITED1, CKMT2, CLCA2, CLDN14, CLEC12B, CLEC3A, CLIC1, CLIC5, CLOCK, CLRN2, CLSTN2, CMTM1, CMTM7, CMYA5, CNOT1, CNOT12, CNTNAP1, CNTNAP3B, CNTNAP4, COL10A1, COL14A1, COL17A1, COL23A1, COL4A3, COL4A6, COL5A1, COL6A5, COL6A6, COL7A1, COLEC10, COLGALT2, COLQ, COMP, COPS5, COQ8A, COQ9, COX15, COX4I2, CPEB3, CPNE5, CPSF1, CRAT, CRB1, CREB3L1, CREB3L2, CRIPTO, CRLF3, CROCC, CRTAP, CRYBG1, CRYBG3, CSAD, CSK, CSMD2, CSMD3, CSNK1G2, CST2, CST9L, CTCF, CTDP1, CTDSPL2, CTNNB1, CTSC, CTSD, CTTNBP2, CUBN, CWC22, CYB561D2, CYC1, CYLD, CYP11B1, CYP27B1, CYP2S1, CYP46A1, CYP51A1, DAAM1, DAB2IP, DACH1, DACT2, DAG1, DAP3, DAPK1, DAW1, DAZAP2, DBF4, DBT, DCAF1, DCAF12, DCAF15, DCAF4, DCC, DCDC1, DCHS2, DDIT3, DDR1, DDR2, DDX21, DDX24, DDX39B, DDX3Y, DDX4, DDX49, DDX51, DDX53, DDX56, DDX59, DEFB131B, DENND2D, DENND3, DENND4A, DENND5B, DEPDC5, DGCR8, DGKE, DGUOK, DHRSX, DHX38, DHX58, DHX9, DIAPH1, DIO2, DIP2B, DIPK2A, DIS3L2, DISP2, DISP3, DKK2, DLC1, DLEC1, DLX6, DMD, DMGDH, DMTF1, DNAH10, DNAH17, DNAH6, DNAH7, DNAH8, DNAI2, DNAI3, DNAJA1, DNAJC10, DNAJC13, DNAJC14, DNASE1L2, DND1, DNER, DNLZ, DNMT3A, DOCK1, DOCK10, DOCK11, DOCK4, DOCK8, DOLK, DOP1B, DPF2, DPH1, DPP9, DPPA5, DPY19L4, DPYD, DPYSL2, DPYSL5, DRAP1, DRC11, DSCAML1, DSE, DSG4, DST, DTX1, DUOXA2, DUS2, DUSP1, DUSP12, DUSP16, DYNC1H1, DYNC1LI2, DYNC2H1, DYNLL1, DYNLT4, DZANK1, EBF1, EBF2, EBLN1, ECE1, ECEL1, ECM2, EDAR, EDN1, EEF1G, EHBP1L1, EHMT2, EIF2B4, EIF4B, EIF4G3, ELK4, ELL2, EME2, ENKD1, ENOSF1, ENTPD3, ENTPD6, ENTREP1, EP300, EPB41L2, EPB41L4B, EPG5, EPHA5, EPHA6, EPHB6, EPHX2, EPPK1, EPS8, EPS8L3, ERCC6, ERCC6L2, ERG, ESM1, ESPN, ESRP1, EVC, EVPL, EXOC6B, EXOSC10, EXT2, EYA4, EZH2, F11, F13B, F8, F9, FAAP100, FADS6, FAH, FAM117B, FAM120C, FAM124B, FAM135B, FAM186B, FAM193A, FAM217A, FAM221B, FAM227A, FAM227B, FAM234A, FAM9C, FANCD2, FANCM, FARS2, FARSA, FASN, FASTKD1, FASTKD3, FAT1, FAT2, FAT3, FBH1, FBXL18, FBXO15, FBXO25, FBXW11, FBXW12, FCGBP, FCN3, FCRL3, FCSK, FEN1, FER1L5, FER1L6, FERMT2, FEZF2, FGB, FGD3, FGD6, FGF7, FGL2, FHOD3, FLII, FLNC, FLRT3, FLYWCH1, FMN1, FMN2, FN1, FN3K, FNTB, FOCAD, FOXP1, FOXP4, FRAS1, FREM3, FRMD3, FRMD4B, FRMD6, FRMPD4, FRYL, FSIP2, FSTL5, FUNDC2, FUT3, FXR2, FYCO1, FZD4, FZD5, G6PD, GAA, GABRG2, GABRP, GAD2, GADL1, GAL3ST1, GALC, GALNT10, GANAB, GAR1, GATA1, GATA2, GATA6, GATAD1, GBA1, GBA2, GBE1, GBP6, GCC2, GCGR, GCNT2, GDPD5, GFPT2, GIN1, GJA4, GLI2, GLIPR2, GLIS2, GLUD2, GLUL, GMIP, GMPPB, GNA11, GNAL, GNAT3, GOLGA3, GOLGA4, GOLGA7, GOT1L1, GP6, GPAA1, GPAM, GPANK1, GPLD1, GPR12, GPR17, GPR176, GPR179, GPR32, GPR39, GPR84, GPRC6A, GPRIN1, GPX2, GRB7, GRIA2, GRIA4, GRIK4, GRIK5, GRIN1, GRIN2B, GRIN3A, GRK7, GRM3, GRM4, GRM6, GRM7, GSK3B, GSPT2, GSR, GTF2IRD2B, GTF3C3, H2AC8, H2BC8, H6PD, HADHA, HARS1, HAX1, HCAR1, HCN1, HDAC7, HDC, HDLBP, HECTD1, HEG1, HERC2, HGF, HHIP, HK1, HK2, HK3, HLA-A, HLA-DQA2, HMCN1, HMGA1, HMGCLL1, HMSD, HNRNPH1, HNRNPK, HNRNPL, HNRNPLL, HNRNPM, HOOK1, HOXA6, HOXB13, HOXB8, HOXD4, HPS1, HRNR, HSD11B1, HSD17B3, HSD17B4, HSP90AA1, HSPA12A, HSPA1A, HSPG2, HTN1, HTR1B, HTR1D, HUWE1, HYAL3, IARS2, ICE1, IDO2, IFFO1, IFI16, IFI27L1, IFRD1, IFT122, IFT140, IFT172, IFT57, IGFBP4, IGSF1, IGSF11, IKZF5, IL13RA1, IL1R2, IL20RA, IL22, IL34, IL36RN, INAVA, INO80, INO80E, INS-IGF2, INSYN2A, INTS12, INTS15, INTS6L, INTS9, IPO13, IPO8, IQCN, IQGAP3, IRAG2, IRF4, ISL1, ISLR2, ITGA1, ITGA2, ITGA8, ITGAE, ITGAL, ITGAM, ITGB8, ITIH6, ITLN2, ITM2C, ITPR2, ITPR3, IWS1, JAG1, JAKMIP3, JHY, JPH3, KALRN, KARS1, KAT6A, KBTBD12, KCNA5, KCNF1, KCNH7, KCNJ14, KCNJ18, KCNJ3, KCNK2, KCNQ1, KCNS2, KCTD17, KCTD21, KDM1A, KDM2B, KDM3A, KDM4A, KDM4B, KDM5A, KDM5B, KDM5D, KDM6A, KDR, KIAA0232, KIAA0319L, KIAA0753, KIAA1614, KIF18A, KIF19, KIF1A, KIF20B, KIF23, KIF26A, KIF2A, KIF4A, KIF5A, KIF9, KIFAP3, KIFC3, KIRREL3, KLHDC3, KLHDC8B, KLHL11, KLHL15, KLHL25, KLHL36, KLHL38, KLHL9, KLK13, KLK2, KLK9, KMT2A, KMT2B, KMT2C, KMT2D, KMT5C, KNTC1, KREMEN1, KRIT1, KRT33B, KRT35, KRT6B, KRT6C, KRT80, KRT83, KRTAP1-4, KRTAP16-1, KRTAP25-1, KRTAP5-7, KSR2, KY, L1TD1, LACTB, LAMA1, LAMA2, LAMA3, LAMA5, LAMB4, LAMC2, LARP1, LATS2, LCK, LCLAT1, LCT, LDAH, LDB2, LDLR, LGALS1, LHX3, LIFR, LILRA1, LIN54, LIPE, LIPJ, LLGL1, LMBRD1, LMF2, LMTK2, LONP1, LPA, LPGAT1, LRGUK, LRIT2, LRP1, LRP5, LRRC37A3, LRRC47, LRRC52, LRRC56, LRRC74B, LRRC75A, LRRC8B, LRRC8E, LRRK1, LRTM3, LSR, LTAP1, LUC7L, LUZP2, LVRN, LY6K, LY75, LY75-CD302, LYST, M1AP, MACF1, MACROD2, MAEL, MAFK, MAGI3, MAN1A1, MAN1C1, MAN2B2, MAOB, MAP1A, MAP1LC3C, MAP2, MAP2K3, MAP3K20, MAP3K21, MAP3K5, MAP4, MAPK10, MAPK12, MAPK15, MAPK7, MAPT, MARCHF7, MARK1, MARVELD2, MAST3, MAT1A, MATN2, MBTPS1, MCF2L, MCL1, MCM10, MCM5, MCOLN2, MCTP1, MDC1, MDGA1, MDM2, MDN1, MECR, MED1, MED13, MED13L, MED18, MED24, MED25, MED9, MEF2A, MEGF8, MEI1, MEIOSIN, MEIS1, MEPE, MFAP3L, MFAP4, MFN2, MFSD12, MFSD6, MGA, MGAT5B, MGME1, MIA2, MIA3, MICAL2, MIER1, MIER2, MKI67, MKNK2, MLEC, MLH3, MLPH, MLYCD, MMACHC, MMADHC, MMP8, MMS19, MMUT, MOCS2, MOGS, MOK, MON1B, MORC1, MPDZ, MPP1, MPP3, MPPED2, MPRIP, MPZL2, MRC1, MRM3, MROH2A, MROH9, MRPS18A, MS4A8, MSMO1, MSS51, MT-CO1, MT-CO2, MT-CO3, MT-CYB, MT-ND4, MT-ND5, MTBP, MTCL1, MTDH, MTF2, MTHFD2, MTHFSD, MTMR10, MTMR12, MTMR6, MTNR1B, MTRR, MTX2, MUC12, MUC16, MUC17, MUC21, MUC22, MUC4, MUC5AC, MUC5B, MUSK, MYBPC1, MYCN, MYF5, MYH11, MYH13, MYH2, MYH4, MYH7, MYH8, MYLK3, MYO15A, MYO1B, MYO1F, MYO1G, MYO1H, MYO7B, MYO9B, MYOM1, MYRFL, MYT1L, N4BP1, NACAD, NAPRT, NARS1, NAV1, NAV2, NBAS, NBEAL2, NBPF19, NBPF9, NCAM1, NCAPD3, NCEH1, NCF2, NCKAP1, NCKAP5L, NCOA3, NCOA7, NDOR1, NDUFA10, NDUFA3, NDUFB10, NEB, NEBL, NEMP1, NEO1, NEUROG3, NEXMIF, NFAT5, NFATC3, NFATC4, NFE2, NFKB2, NHLRC1, NHLRC2, NHS, NINL, NIPBL, NIPSNAP3A, NLGN1, NLRP1, NLRP4, NLRP7, NLRP8, NMS, NNMT, NOB1, NOBOX, NOC3L, NOL10, NOL4, NOLC1, NOP14, NOP9, NOS2, NOSIP, NOTCH4, NOTUM, NPC1L1, NPEPL1, NPHP4, NPHS1, NPIPB11, NPY5R, NR1I2, NR4A1, NRDC, NRG2, NRK, NRXN3, NSD1, NSUN2, NTRK1, NTRK2, NUMA1, NUMBL, NUP188, NUP43, NUP98, NWD1, NYNRIN, OAS2, OBSCN, OCA2, ODF2, OGFOD2, OIT3, OLFM2, OLFML2B, OOSP1, OPCML, OPTC, OR10C1, OR13C3, OR13G1, OR1E2, OR1N1, OR2A25, OR2AJ1, OR2AT4, OR2B11, OR2F1, OR2T1, OR2T2, OR2T34, OR2T7, OR2W1, OR4C13, OR4K13, OR4S1, OR51A7, OR51E1, OR52A5, OR56A3, OR5B21, OR5K1, OR5P3, OR8B3, OR8H2, OR8J1, ORAI2, ORC1, OSBPL10, OSER1, OSGIN2, OTOG, OTOGL, OTUD7B, P2RX2, P4HB, P4HTM, PABPC4L, PACS1, PADI6, PAH, PAK6, PALD1, PALM, PALS1, PAM, PAN2, PAN3, PANX3, PAPLN, PAPOLA, PAPPA, PAPPA2, PARP1, PARP4, PASD1, PATL1, PAX3, PBX2, PBXIP1, PCDH12, PCDH15, PCDH9, PCDHA9, PCDHAC1, PCDHB12, PCDHGA10, PCDHGA6, PCDHGB2, PCF11, PCMTD1, PCNT, PCNX2, PCSK2, PCSK5, PDC, PDE10A, PDE4C, PDE4D, PDE6C, PDE8A, PDZD2, PDZD4, PDZD7, PDZRN4, PEG3, PELI1, PELO, PELP1, PEX26, PEX6, PFAS, PGAM2, PGAP4, PGBD2, PGCKA1, PGGHG, PGLYRP1, PGM3, PHC1, PHF23, PHF8, PHGDH, PHLDB2, PHYKPL, PI4K2A, PI4KB, PIEZO2, PIGN, PIGS, PIH1D2, PIK3C2A, PIK3C2B, PIK3CG, PIKFYVE, PIWIL2, PKD1, PKD1L2, PKD1L3, PKHD1, PKHD1L1, PKIB, PKN3, PKP2, PLA2G4E, PLA2G6, PLAGL2, PLCD4, PLCE1, PLCH2, PLCL2, PLD2, PLD6, PLEKHA5, PLEKHA6, PLPP2, PLPP3, PLXNA1, PLXNA2, PLXNA4, PLXNB1, PLXND1, PMEL, PNISR, PNMA1, POFUT2, POLG2, POLH, POLQ, POLR2B, POM121L12, POMT1, POR, PORCN, POU4F3, PPFIA3, PPFIBP1, PPIL2, PPM1F, PPM1K, PPP1R3A, PPP1R3E, PPP1R9A, PPP1R9B, PPP2R2D, PPP2R5C, PPP6R1, PRAG1, PRAMEF19, PRB2, PRDM1, PREP, PREX2, PRF1, PRIM2, PRIMPOL, PRKAA2, PRKAB1, PRKAB2, PRKACB, PRKAG2, PRKCG, PRKG2, PROKR1, PROM1, PRORP, PRPF40A, PRR36, PRRC1, PRRC2C, PRRT3, PRRT4, PSD2, PSMB2, PSMC3IP, PSMD4, PSME4, PTBP3, PTCH2, PTCHD1, PTGER3, PTGES, PTGES3L, PTGES3L-AARSD1, PTGR3, PTGS2, PTK2B, PTK7, PTP4A3, PTPN12, PTPRD, PTPRJ, PTPRM, PTPRS, PTPRT, PUM2, PXDNL, PYROXD2, PYY, QRICH2, QSER1, R3HDM2, RAB11FIP5, RAB3GAP2, RAB3IP, RAB5C, RAD21, RAD51D, RADX, RAET1L, RALA, RALGAPB, RALYL, RANBP2, RAP1GAP2, RAP1GDS1, RAPGEF4, RASD2, RASEF, RASGEF1A, RASGRF1, RASGRP1, RASSF8, RBBP8, RBL2, RBM14-RBM4, RBM15B, RBM19, RBM34, RBM4, RBM42, RBM5, RBPJL, RBPMS, RECQL5, REEP1, RELN, RER1, RERE, REST, RFFL, RGMB, RGS16, RGS17, RGS21, RGS4, RHOG, RHPN2, RIMKLA, RIMS2, RIN1, RING1, RINT1, RIOK3, RIT2, RLIG1, RMND5A, RNF10, RNF123, RNF157, RNF17, RNF207, RNF220, RNF31, RNF4, RNF40, RNFT2, RNLS, RNMT, RNPC3, RNPEP, ROBO4, ROCK2, ROR1, RPAP1, RPE65, RPF1, RPL30, RPS6KC1, RRAGB, RRAGD, RRM2, RSAD2, RTF1, RTN1, RTN4, RUVBL1, RWDD2A, RWDD2B, RYR1, RYR2, SACK1H, SACS, SAFB, SAMD1, SAMD4A, SAMD9L, SAMTOR, SAP30BP, SARDH, SART1, SBDS, SBNO1, SCAPER, SCARB2, SCN3A, SCN4A, SCN5A, SCN9A, SCNN1D, SCRN1, SDCBP2, SDHAF1, SDK2, SEC14L6, SEC23IP, SEC24B, SEC63, SECISBP2L, SEL1L3, SELENBP1, SELENOF, SEMA4G, SEMA6A, SEMA6B, SEMA6D, SENP5, SEPSECS, SEPTIN10, SERINC3, SERP2, SERPINA5, SERPINA6, SERPINB9, SERTAD4, SETD1A, SETD2, SETD7, SF3A3, SFI1, SFRP5, SFSWAP, SFT2D2, SFTPC, SGCZ, SGO1, SGSH, SGSM3, SH2D7, SH3KBP1, SH3YL1, SHC4, SHISA4, SHMT1, SHROOM3, SIGLEC12, SIPA1L2, SKIC3, SLAIN1, SLC11A2, SLC12A2, SLC16A3, SLC17A8, SLC1A4, SLC22A12, SLC22A13, SLC22A14, SLC22A25, SLC22A4, SLC22A5, SLC23A1, SLC25A1, SLC25A5, SLC26A1, SLC26A11, SLC26A7, SLC26A8, SLC28A3, SLC2A4, SLC30A9, SLC34A2, SLC35F3, SLC35H1, SLC36A2, SLC37A1, SLC38A5, SLC38A7, SLC41A2, SLC43A1, SLC44A2, SLC44A3, SLC44A4, SLC45A3, SLC45A4, SLC46A1, SLC4A10, SLC4A11, SLC4A3, SLC61A1, SLC6A11, SLC6A14, SLC71A2, SLC7A13, SLC7A3, SLC9A5, SLCO5A1, SLTM, SLURP1, SMAD9, SMARCA1, SMARCC2, SMARCE1, SMIM32, SMIM7, SMO, SMPD1, SMPDL3A, SMTNL2, SMURF1, SNAP23, SNAPC4, SNCAIP, SNPH, SNRNP200, SNRPB2, SNTG1, SNX1, SNX14, SNX18, SNX19, SNX25, SNX5, SOBP, SOCS4, SOCS7, SORBS1, SORCS2, SOS2, SOX30, SP4, SP6, SPAG17, SPAG5, SPAG9, SPATA2, SPATA20, SPATA31H1, SPATA6, SPEF2, SPEG, SPG11, SPINK8, SPOP, SPTB, SPTBN4, SPTBN5, SRCAP, SRD5A2, SREBF1, SREBF2, SRPK1, SSH3, SSTR2, SSTR3, ST6GALNAC2, ST7L, STAG1, STARD13, STARD7, STARD9, STAT1, STAT2, STAT5A, STC1, STIMATE, STIMATE-MUSTN1, STK24, STK32A, STKLD1, STMN1, STMND1, STRADA, STX2, STYXL1, SULT1A2, SULT1E1, SUPT6H, SV2B, SVIL, SYNE1, SYNE2, SYNE4, SYNJ2, SYNRG, SYVN1, SZT2, TAC3, TACC2, TAF2, TAF5, TANC1, TANC2, TAP1, TAPT1, TARBP1, TARBP2, TARDBP, TARS3, TAS2R10, TAS2R43, TBC1D10A, TBC1D22B, TBC1D32, TBC1D8, TBC1D9, TBK1, TBL1Y, TBX18, TBX20, TBXT, TC2N, TCEAL2, TCERG1, TCHH, TCHHL1, TDRD1, TECPR1, TEK, TEKT4, TEKTL1, TENM1, TENM2, TESK2, TET2, TET3, TEX10, TEX11, TEX15, TEX44, TEX51, TEX55, TF, TFAP2C, TG, TGFB1I1, THBS4, THEM4, THOP1, THSD4, TIAM2, TICRR, TIGAR, TJP3, TLN2, TLR1, TMC3, TMC6, TMCC1, TMCO4, TMCO5A, TMEM108, TMEM176B, TMEM184A, TMEM209, TMEM225B, TMEM229A, TMEM231, TMEM232, TMEM51, TMEM63A, TMEM67, TMEM88, TMEM9, TNC, TNFRSF11B, TNK1, TNN, TNRC18, TNRC6C, TNS2, TNS3, TOP6BL, TOX, TP53BP1, TPBG, TPM3, TPP1, TPRX1, TRABD2A, TRAF3IP2, TRAIP, TRAK1, TRANK1, TRDN, TREML4, TRH, TRIM16, TRIM33, TRIM34, TRIM6-TRIM34, TRIM64C, TRIM66, TRIO, TRMT2B, TRPC6, TRPM1, TRPM6, TRUB1, TSEN54, TSHZ3, TSLIG3A, TSNAXIP1, TSPAN14, TSPO, TSPO2, TTC19, TTC21A, TTC28, TTC3, TTC33, TTC7A, TTF2, TTK, TTLL6, TTN, TUBA1A, TUBA3E, TUBGCP4, TULP3, TULP4, TUT7, TVP23C, TXK, TXNDC11, TYK2, TYRP1, UBA2, UBAP1L, UBAP2, UBE2E3, UBE2J2, UBE2R2, UBE3B, UBE3C, UBL7, UBN2, UBQLN4, UBR1, UBR4, UBTD1, UGT1A10, UGT1A7, UGT2B28, UGT2B4, UGT8, ULK4, UNC13B, UNC13C, UNC13D, UNC45B, UNC5A, UNC79, UNC80, UNC93B1, URB1, USF1, USF3, USP22, USP28, USP31, USP32, USP34, USP37, USP42, USP44, USP5, USP6NL, USP9X, USP9Y, UTP20, UTRN, VAC14, VAV1, VCAN, VHL, VIPAS39, VIPR1, VN1R4, VNN2, VPREB1, VPS11, VPS13B, VPS13D, VPS16, VPS35, VPS50, VRK2, VSIG10, VTN, VWA3A, VWA3B, VWA5B1, VWA5B2, VWC2, VWDE, VWF, WARS2, WDFY3, WDFY4, WDR17, WDR35, WDR41, WDR45B, WDR46, WDR64, WDR70, WDR83OS, WDR90, WDR93, WFIKKN2, WHAMM, WIF1, WIPF1, WIPI1, WNK1, WNK2, WNT8A, WNT8B, WNT9B, WTIP, WWC2, XIRP1, XPC, XPNPEP3, XPO6, XPO7, XPR1, XYLB, XYLT2, YAF2, YARS1, YBX2, YIF1B, YJU2, ZAN, ZBED5, ZBTB2, ZBTB24, ZBTB4, ZBTB41, ZC3H12C, ZC3H7B, ZDBF2, ZDHHC17, ZEB1, ZFAT, ZFC3H1, ZFHX2, ZFHX3, ZFHX4, ZFP28, ZFY, ZFYVE19, ZFYVE28, ZHX1, ZMYM1, ZMYM2, ZNF107, ZNF134, ZNF135, ZNF160, ZNF165, ZNF169, ZNF174, ZNF175, ZNF182, ZNF19, ZNF2, ZNF208, ZNF224, ZNF273, ZNF292, ZNF304, ZNF32, ZNF335, ZNF347, ZNF354A, ZNF385C, ZNF385D, ZNF394, ZNF407, ZNF45, ZNF462, ZNF483, ZNF492, ZNF493, ZNF502, ZNF518A, ZNF528, ZNF529, ZNF532, ZNF554, ZNF558, ZNF582, ZNF607, ZNF610, ZNF613, ZNF616, ZNF618, ZNF646, ZNF682, ZNF696, ZNF710, ZNF718, ZNF721, ZNF723, ZNF727, ZNF735, ZNF761, ZNF772, ZNF774, ZNF778, ZNF875, ZNF888, ZNF891, ZNF90, ZNF92, ZNF93, ZNFX1, ZNG1E, ZSCAN29, ZSWIM4, ZSWIM9, ZWILCH, ZZEF1

Column: mmc3.xlsx-G2M_sync-Unnamed_4; mmc3.xlsx-G2M_sync-Unnamed_13
Genes (10): AGAP5, HLA-C, HLA-DRB1, ME2, MT-CYB, MT-ND4, MT-ND5, NBPF10, NHSL1, SCN2A

Column: mmc5.xlsx-summary_related_to_Fig7-Unnamed_0
Genes (23): ACTB, ANAPC15, CDC45, CDC6, CDC7, CDCA8, CHAF1B, DNA2, DONSON, FEN1, GINS2, LIG1, MCM10, MCM2, MCM3, MCM4, MCM5, MCM6, MCM7, MCM8, MCM9, ORC1, TUBA1B

Column: mmc5.xlsx-summary_related_to_Fig7-Unnamed_4
Genes (16): ATF3, ATF4, ATRX, DUSP1, DUSP10, DUSP2, DUSP4, DUSP5, DUSP6, DUSP8, MGMT, XPC, ZNF384, ZNF432, ZNF433, ZNF460
